Source: Rummagene, which extracts columns of genes from supplementary tables. Genes are given as human symbols even where the study used another organism, and not in the table's order.

Genes (5): TAB3, TAB1, STAT3, RIPK3, STAT5A
Column: ijms-25-09896.nxml-Table_2-Transcription_Factors

Paper: PMC11432004
